Source: Rummagene, which extracts columns of genes from supplementary tables. Genes are given as human symbols even where the study used another organism, and not in the table's order.

Genes (8): RAD50, PDGFRA, NF1, RET, PIK3CA, PIK3R1, POLE, TP53
Column: 41698_2024_Article_597.nxml-Table_1a-Gene

Genes (11): APC, EP300, BRAF, SMAD4, POLE, PIK3CA, RET, KRAS, AMER1, TP53, BARD1
Column: 41698_2024_Article_597.nxml-Table_1b-Gene

Genes (9): ATM, CCND3, PTEN, FAT4, DDX3X, NFRKB, LRP1B, TP53, ROS1
Column: 41698_2024_Article_597.nxml-Table_1c-Gene

Genes (15): BLM, ARID1A, APC, ROS1, BRCA1, ATM, NF1, TP53, RET, ATRX, CHEK2, TSC1, BRIP1, KMT2A, POLE
Column: 41698_2024_Article_597.nxml-Table_1d-Gene

Genes (13): VEGFA, PDGFRB, CCND1, MYC, ROS1, MET, TERT, ERBB3, PDGFRA, KDR, FGFR4, FLT4, ALK
Column: 41698_2024_597_MOESM2_ESM.pdf-3-Gene

Genes (5): PDGFRA, CCND1, FLT4, TERT, KDR
Column: 41698_2024_597_MOESM2_ESM.pdf-5-Gene

Paper: PMC11109258
